Source: Rummagene, which extracts columns of genes from supplementary tables. Genes are given as human symbols even where the study used another organism, and not in the table's order.

Genes (20): AGL, ALG1, ALG13, EXT1, GAA, GALC, GBA1, GBE1, GLA, GLB1, GNE, HEXA, HEXB, IDUA, MAN2B1, MUTYH, NAGLU, PIGA, PYGM, SI
Column: biomolecules-14-00497.nxml-Table_1-Gene

Paper: PMC11048727
